Paper: PMC8924366 (part 2 of 3)
Source: Rummagene, which extracts columns of genes from supplementary tables. Genes are given as human symbols even where the study used another organism, and not in the table's order.

Column: Table_4.xlsx-MESO-GeneSymbol
Caption: which were significantly enriched in immune and metabolism-related signaling pathways (Supplementary Figure S1E and **Supplementary Table S4**)  Click here for additional data file
Genes (851): CPPED1, TNFRSF1B, FLI1, SLA2, GIMAP7, AKNA, SPI1, TMEM71, KIAA1328, GTF2IRD2, GLRX, CXCL10, L3MBTL3, TBXAS1, CCSAP, LY9, CBY1, CD163, WDFY4, GPRASP2, CYTIP, KMO, SERPINA1, SPIRE1, BCL10, FCGR1A, PIP4K2A, TIGIT, LAPTM5, CSF1R, CPM, EPHB3, RAP2B, PARVG, IGFBP1, SIRPB2, SPAG1, PJVK, SLC4A7, CCR1, TMEM98, ARHGAP44, CCDC88C, ADGRE5, COQ8B, IGSF9, NCKAP1L, MYB, HLA-DOA, RCOR2, ITGA4, PTPRO, TNF, FCGR3A, ZNF395, CBR4, GLIPR1, VAV1, TMEM140, BTK, PIGA, TTC3, CASP5, CERKL, RUBCN, KCNE1, GPR171, TRPM2, HIF1A, C16orf54, ITGAL, NEURL3, OAZ2, GNPTAB, NAIP, SLC31A2, KCTD15, ADAM28, ETV6, SLC1A3, VIPR2, CSF3R, SRGN, PLCXD2, FAM91A1, TBX21, GPR174, CD96, JARID2, CCDC170, STRIP2, TFEC, KCNMB1, RASGRF1, ARHGAP30, ATP13A3, CGAS, P2RX4, NCF1, CBX8, IFNG, AP1S2, ROGDI, GRK3, KLHL6, ZNF267, CRTAM, ZC3H12D, CTSB, SLC9A9, IL15RA, BAZ1A, MXD1, SLFN12L, GEMIN8, UGCG, SLC9A7, NCF2, INSYN1, SH2B3, SLC2A9, PLEK, ITGAX, APOC2, TTC23, DNAJC4, ITGB2, ART4, MS4A14, PAAF1, SELPLG, IKZF3, FPR1, NECAB3, ACTR2, ADGRE2, FERMT3, CD68, LILRB5, SGTB, CEACAM21, LRTOMT, KIF21B, ECT2, CD3E, C5AR1, DLEU7, GFI1, ZNF74, C1QA, CARNS1, ANKRD44, STX3, AIF1, SLC6A6, CTNNBIP1, KLHL22, P2RX7, MS4A6A, GPSM3, PSME4, CD33, CD37, OR2I1, NPL, CLEC7A, ZNF785, EDEM1, FCAR, P2RY10, FOXP3, LCP2, HCK, FBXO16, PREX1, IKZF1, SIGLEC11, SORT1, ATP1B3, RAC2, ZNF768, LGALS9, DNAJC30, ARMCX5-GPRASP2, SMAP2, SIGLEC7, WAS, CD53, NFAM1, RAB39A, DOK6, MYBPC3, P2RY8, SYTL3, TMPRSS13, GNA13, USP15, RP2, CMTM6, MYBL1, SPATA13, MEFV, RAD18, ZBTB32, SH2D1A, LAIR1, NOD2, ITGB7, MFNG, SAMHD1, ZBED8, PMCH, MFHAS1, GMFG, PRKCD, SBSN, MS4A4A, NPC1, CCRL2, C9orf72, MERTK, ARHGAP25, HLA-DQA1, INTS11, SRSF8, LILRB4, ICAM1, LCK, GPR65, RGPD8, NDRG2, RAB42, CALHM6, PTPN1, SYK, LRRC8C, LILRA5, UBASH3B, ETS1, CTDSP1, TNFSF4, FPR3, PALM2AKAP2, EPB41L3, RPS6KA6, DOK2, STK17A, ADAMDEC1, SIT1, PECAM1, ACACB, CD86, SLC2A6, B4GAT1, C19orf38, SCIMP, SIGLEC1, LPXN, RRAD, CXCL13, DCDC2, PTCRA, HAVCR2, NRROS, PRKCB, ATP2C1, KCNC3, ANAPC16, CD300LB, FCGR2A, TLR4, CYB5R4, RND3, STOM, JAML, ZNF500, PLCG2, INHBB, PSG4, IFT38, BTLA, PDCD1LG2, ARL11, CIITA, ACRBP, TMEM268, SIRPD, SFMBT2, MAFB, COTL1, XRN1, GPR31, STK16, DCPH1, CD8B, LYN, CR1L, C20orf96, IPCEF1, ARID3A, ACHE, LDLR, LILRB3, FNIP2, CYLD, EPHB6, CD48, GBP5, DDO, RRAGD, DNMT1, LILRA6, UBASH3A, LYZ, EBI3, HLA-DPB1, ACOX2, SLCO2A1, PRKCH, UBTF, GIT2, THNSL1, TTC24, GET1, ARHGEF6, MICB, CLEC4D, C12orf57, KLHL5, NFE2L3, SEC14L1, RECK, KDM8, LAT2, BTN2A2, CRLF3, RGS19, MAP3K5, MYO1G, PLAC8, HK1, CEMIP, NPR1, PITPNM2, LACTB, JAK3, CD2, RHOH, PYHIN1, TASL, ANKS3, PIK3R6, IGSF6, LILRA2, RAPGEF1, PILRA, RGS18, NFIA, PTPN7, SWI5, IRAG2, RHEBL1, CTLA4, FOXN2, PLXNC1, TLR1, OTUD1, TUBB2A, SH2D2A, CD44, RHBDF2, ELOVL5, ZNF710, SLC22A15, C3AR1, BIN2, SLAMF6, FGL2, CCDC74A, CD3G, KLRC4-KLRK1, HLA-DPA1, GBP4, HLA-DQB1, MAN2B1, CFAP68, PPP1R18, GIMAP8, MSR1, ROM1, THEMIS2, IL7R, S1PR4, ANKRD22, ABHD3, LY86, SEMA4A, SLC16A10, ZNF831, RAB20, LAIR2, NFKBIE, GPR84, ARHGAP31, PLEKHF2, VSIG4, BMP2K, ZNF397, AGO4, CD8A, NRAS, FASLG, CD300A, SMIM1, VEGFC, FOSL1, SYNGR2, MARCO, DOCK8, SPN, AP1B1, DOCK2, MTHFD2, MNDA, FYB1, SLCO2B1, IL12RB1, PTPN22, NEUROG3, IFT140, MOB1A, ZNF32, PCED1B, ATP8B4, BCL2A1, FIS1, MACF1, RIPK2, GPR160, EXTL3, OXTR, GLUL, CD38, TAGAP, CCL5, ANKRD13A, OLFM2, TNFSF18, RASAL3, THNSL2, GNGT2, IRF8, DENND3, PLCB2, SELENBP1, CD58, KBTBD6, GDAP2, HEMK2, ADA2, SLC7A5, RELT, MS4A7, OTULINL, ABLIM1, EVI2B, MFSD12, TNFRSF10A, CD72, CCL4, TPP1, MKNK1, LNP1, ZBTB7C, TRAT1, SAMSN1, FADS3, STARD4, RNASE2, CD5L, RASAL2, CD3D, EPHX2, GRAP2, TIPE2, LRRC20, THEMIS, CCL4L2, ANLN, LILRB2, RIN3, BATF, NUDT13, KBTBD3, FGF2, MAP4K1, STK4, CLEC4E, EOMES, CYBB, CD226, IRF5, MLKL, CASS4, LYST, ADPGK, FCER1G, ITGAM, VNN2, PTGER4, HCLS1, RBP1, CORO1A, FFAR4, ARHGAP26, SIRPG, PAG1, THRA, CLEC6A, CLEC4A, CD93, DUSP14, CHFR, HCFC1R1, OSCAR, TMEM51, GCH1, C1QB, TYROBP, CD5, PTBP3, CDHR1, SLC11A1, GNG10, FKBP15, PCIF1, JAK2, ARHGAP27, IRAK2, UBD, TNFSF8, PLEKHO2, CMKLR1, KCNQ1, EVI2A, TMEM106A, DKK1, ZBTB38, KCNA3, STARD8, TMC8, AMOT, PATL1, FGD2, HLA-DMB, ZNF438, GCNT4, GK, TNFRSF9, LIPA, RBM4B, CST7, ELAPOR1, SH2B1, IL2RG, ALOX5, CD83, TRAF1, WIPF1, LCP1, OSGIN2, ARHGAP45, PPP6R1, LTBP4, LILRB1, PPT1, GBP2, SERPINE1, IL32, RNF19B, LRRK1, OSBPL3, GIMAP1, GPRIN3, CD74, RNASE6, CDC42SE1, DOK5, MAMSTR, MPP1, SP140, CROCC, GLDN, ITPR1, ICOS, CABP4, GZMK, SLC31A1, BEND5, HLA-DQA2, CCDC88B, CD274, DOCK10, C1QC, ARHGDIB, LOXL3, ADAM17, HLA-DRA, ARID3B, DYSF, ICAM3, CYRIB, RAB8B, TLR7, DHRS12, OSBPL11, CYB5D2, SKAP1, TAOK3, IQGAP2, CCR5, ITK, CD27, PTPRC, IL27, KLHDC7B, GAB3, IL10RA, HAVCR1, ZNF80, SIGLEC10, P2RY13, THSD1, ADCY7, MEN1, PTPRJ, TMEM150B, JMJD8, CCR8, C5orf58, RARA, CXCL9, SOAT1, GIMAP6, LRRC25, DNAJC5B, P2RY6, ARID5A, TESPA1, FLVCR2, RPL22, TMEM121B, NCF4, TLR2, ABL2, BDH2, GJC2, CLBA1, HLA-DMA, HK3, UNC13D, IL18R1, GNAI3, CD300C, SLC16A6, C1orf162, SIGLEC14, SMTNL2, SNX20, RENBP, ST8SIA4, DRC12, RCAN3, GPR141, CARD9, SLAMF8, GALM, MPEG1, ZNF205, IFI30, SLC8A1, ARHGAP9, CTSS, CCDC200, CLEC5A, FMNL1, LILRA1, CD80, IPMK, HLA-DRB1, RAP1B, TCEA3, S100A3, SLAMF7, NUP62, AXL, CDC42SE2, DCLRE1B, DGKG, PAK2, LPCAT2, IL9R, CD300E, FGR, RAP1GAP, PUS10, SHPK, CEP55, IL21R, ASAP1, CCDC90B, SLA, CSF2RB, HOXB4, PTAFR, PIK3CG, FCGR2C, GMIP, RPRM, MRC1, NEO1, RASSF4, AIM2, GPR183, GNA15, GSDMC, ADM, CYTH4, GRAMD2B, PRDM1, CREB3L4, LAX1, CMTM7, ABI3, PFKFB3, HAPLN1, CTSZ, RAP1A, LHFPL2, PABPC5, RASGEF1B, H6PD, RAB27A, RNF144B, CD300LF, RASA2, C5AR2, TRAF3IP3, TMEM9, SNX10, ATP6V1B2, CTSC, RCSD1, NDST2, SCN8A, MIMS2, SLC2A5, HIPK1, AOAH, EEF1AKMT1, MRPL48, TTC36, DAPP1, WASHC4, ARRDC2, IL27RA, CSF1, CD4, DUSP7, TSGA10, TLR8, ADPRH, NCEH1, CXCR3, DPEP2, TM6SF1, MYO7A, RAB5A, SGPP1, ALOX5AP, RAB40A, NRIP1, SASH3, PLEKHG3, HEATR9, SIGLEC9, PIK3AP1, PRRG4, PSTPIP2, MME, PIK3R5, SAMD3, TEKTIP1, GPR132, XCR1, DEK, SOX4, TRIM22, SLC37A2, CLEC12B, PDP1, ENTPD1, NLRC5, IFT46, CLEC12A, GIMAP4, C19orf44, CTTNBP2NL, GIMAP5, PLA2G7, ACAP3, CATSPER1, FPR2, COQ7, CD84, BLNK, TPMT, AMPD3, NLRP3, LST1, SOWAHD, DST, MYO9B, KBTBD8, IL12RB2, SUSD1, CD180, ZEB2, CACFD1, PKD1L1, LIG4, FMNL2, CXCR6, TRPV2, PLEKHB2, MRPS14, DRAM1, IL2RA, ZNF33B, MYO1F, ADAP2, CR1, SIRPB1, NLRC4, MEIS2, GBP1, DLG3, NAGA, FAM78A, CYTH1, AMZ1

Column: Table_4.xlsx-UCS-GeneSymbol
Caption: which were significantly enriched in immune and metabolism-related signaling pathways (Supplementary Figure S1E and **Supplementary Table S4**)  Click here for additional data file
Genes (23): ADPRHL1, IDH2, TIMM8B, PGA5, RPL30, RPS25, TMEM126A, BANF1, MRPS11, RAB29, SART1, GCA, TCAP, RPS5, HIKESHI, POLR2E, TRMT112, DUSP26, EIF1AD, CWC15, UBE2M, NDUFB9, MYL6B

Column: Table_3.xlsx-Table_S3-Table_S3_Enrichment_analysis_of_the_phenotype-related_DEGs_via_the_Metascape_database
Caption: identified 2288 GTMEI pattern phenotype-related DEGs using the “limma” package (Supplementary Figure S1B and **Table S3**)  Click here for additional data file
Genes (2280): SIL1, RIC3, IWS1, SKA2, NCEH1, RBM25, RHOH, TLR10, CCR7, METAP1D, PPFIA3, ZNF775, HEXB, GPRIN3, MND1, SPAG9, ST6GAL2, NRG2, MTA1, ZNF510, DDX11, PML, RBBP9, UBN2, MAP4K3, FES, TTK, ZSCAN29, MBNL1, HMGB1, C1QB, ZNF25, LIN52, ASH1L, TREM2, CCNB2, SENP7, LRRN1, REXO2, SPSB1, PLCXD2, KLC4, ERAL1, PHLPP2, EVI5L, CNTFR, TMCO4, P2RY13, SPAST, ZNF664, UGCG, ALMS1, PLIN2, EDEM1, CD96, TGFBRAP1, CHAMP1, ZNF428, ZNF207, PPP1R10, TLN1, ZFP14, RBM12, TFAP4, KDM4B, VPS52, FAM171A2, CACNG8, LPCAT2, ST3GAL3, NLRP12, POU3F2, DIPK1B, TAPBP, POLD4, DHODH, CSMD1, VAMP3, TNFSF10, ILDR2, TANC1, SLC16A3, HLA-DMB, SAT1, EPN2, C1orf21, CDCA8, P2RY6, F13A1, NUP133, ZNF362, SCAP, PIF1, KLHL42, HRH2, TMEM102, FSD1, GEMIN4, PCGF5, SEC61A2, LIN9, R3HDM1, CASP8, SLC2A13, TANC2, PYGL, AMPD3, ZNF493, GPSM1, PLXDC2, MS4A4A, TONSL, ZNF669, URB2, TNFRSF10C, SLA, ZNF512B, BRF1, PSME3IP1, PGAM5, CEP78, PATZ1, ADORA3, MARK1, TOR4A, MPEG1, STAB1, SRPK2, MTCL2, CMTM6, CD2, ILF2, TCF4, CCT3, LRRC25, TACC2, PTCD3, ARHGAP27, CCDC88A, BIVM, AP1B1, ZSCAN9, SKA3, AXL, PTGER4, UBE2O, BAG5, BRSK2, C2CD2, LINGO1, ATAD2, KIF11, TTI1, TEX10, IL2RB, SIGLEC11, ASCL2, ITPRIP, PNN, RAD21, PLCG1, FOXRED2, VPS26B, ATOSB, SAP130, RACGAP1, RASSF3, NVL, LIX1L, RNF144B, VHL, AGBL5, S100Z, RNF149, BCL3, SIGLEC9, HIP1, ARMCX1, POU2F1, SSR3, ZFTA, AKAP1, FZR1, MCM3, FBXW11, ZBTB8B, APOBEC3C, THOP1, IFNGR1, LIMK2, STOX2, ARHGAP4, GRIA4, GAD1, TMEM176B, RBM23, FAS, SLC66A3, ADO, IL21R, CSF2RA, PDIA3, STXBP2, TNFRSF11A, ZNF687, METTL3, MOB1A, RSRC2, C14orf93, DPF2, RIMS4, ZNF74, IL2RG, SNX20, ZNF623, EP400, STMN1, NPL, TWF2, CHRNB2, HPSE, PIK3CD, CHD8, TRIM24, KLHDC3, CCL2, ADAMTS6, SOX6, HINFP, MAN2B1, HLA-DQA1, ZNF320, PYCARD, PBK, SART3, NFKBIZ, PRR3, GRN, FLI1, ARID1B, ACAP1, ZFP30, ITGB5, MAGI1, ARRB2, GCNT1, S100A4, CSF1, KIF22, SAMHD1, FRS3, CTSW, GPSM2, SLC25A36, ZNF71, CCDC69, FLVCR1, DDX46, S100A13, SMAP1, RGS10, PPM1M, MGA, INTS7, ZBTB8A, TAGAP, PUM1, CPAP, SPI1, FAM222B, STX11, CHD6, SH3TC1, ZNF675, SERPINB9, TREML2, PIGT, PSMC3IP, XRCC2, SLAMF8, ASGR2, UBTD2, PRDX6, PHF12, TRAF4, TNFRSF1A, HJURP, AADAT, HEBP1, MATCAP1, OLFML3, GIMAP7, ZNF827, GINS2, KAT6B, RALGPS1, ZRANB3, PROCR, SQSTM1, ZNF662, CD86, PPP1R26, TNFRSF14, FANCG, GPR160, ASF1A, CD53, ZNF555, MACROH2A2, CHEK1, NLRC4, ZNF443, IKBIP, LAT2, SMARCC1, UNK, APOBEC3D, MKRN3, ZNF821, ZNF107, C1RL, DMWD, KCNJ5, DOCK2, MSH2, KAT6A, CDC14B, RIF1, KCNQ1, SPATS2, ACVR2B, ZNF599, DHRS3, CASS4, CCNDBP1, CYP2S1, CDK5RAP1, TLCD5, TCIRG1, ZNF85, SNRNP200, ELL2, KHSRP, EFCAB7, ADAMTS14, ZNF439, REV1, MXD3, CDK8, NUFIP1, STRIP1, ZFP37, SETBP1, MEF2A, TGFBR2, IPO9, RGS1, DOCK8, RAC2, THAP9, TCF3, ZNF90, BEND7, ZNF506, ELF1, LUC7L3, RGS2, FAM110B, TXNDC16, MED24, PLSCR1, NEK2, PCF11, PDE6G, CACTIN, DIDO1, ALYREF, PSAP, TTC7A, BCL2A1, EVI2B, TDRD3, ALDH6A1, RAP2B, RGS19, MERTK, DBF4, PIKFYVE, ST3GAL1, ZNF333, MMP15, TSPAN1, DENND5B, TIMM50, ITPKC, SACS, HES5, RALGAPA1, KIAA1958, KMO, CNNM3, SHF, RAB2B, GBP3, SUPT16H, SUSD3, FMNL1, CECR2, FARSA, AGTRAP, KNSTRN, SEC24D, TMPO, FBP1, APPBP2, ZNF782, PLCXD1, WDR82, OSM, ACSL5, CD59, MAPKAPK2, MCM4, WWTR1, HRK, ICA1L, HNRNPA0, CTCF, LHFPL2, GMFG, PRSS36, SBK1, TSPO, FAM181B, ARPC3, SASS6, FMO4, CD37, ZNF585B, N4BP2, HMGCR, MEX3A, EPHB3, GLIPR1, TUB, FPR3, ZC3H8, TSPYL4, HLA-B, DCAF16, KLC1, ZNF711, ZNF682, TRMT5, POLR1B, SOX4, BCL9, ZNF608, TNFAIP8, HLA-DOA, C17orf75, SAFB, NXPH1, SLC7A1, SRSF1, CCDC14, ICAM3, C1GALT1C1, ALPK1, PTPN18, ARHGAP11A, NRXN1, RAB42, OPHN1, NDRG3, MAPK8, PLK4, ZNF568, HTR7, GPM6A, SOCS7, TMEM156, RNF157, ZNF486, CBFA2T2, POGK, CIB1, ZNF660, HMGB2, TRIM22, TROAP, PPM1E, RHBDF2, PRC1, ITGB1, TES, KIF5C, TAOK1, LRRC20, KDM3B, CPQ, PRR11, ATG4D, TMSB4X, MPST, CD200R1, RILPL2, WDR59, LACTB, PMS1, AMZ1, ZCCHC14, SP100, CD5, ZNF681, TNFRSF1B, ROBO2, ARHGAP30, GIMAP6, HCK, ZNF835, LAPTM5, IL10RA, TNFRSF12A, KIF7, B2M, BLNK, TBC1D2B, NKAIN3, AIF1, IGFBP7, CXCL16, CMKLR1, DSE, PRMT7, NPAS3, ANGEL2, POLG2, MBTD1, PCDH19, ZNF441, IRF2, MBD4, CRYBB1, PGBD1, ZNF397, GPX1, GDAP1, WDR27, MMD2, ZNF354C, FMN1, IL15RA, CENPH, SOCS3, DDX52, WDHD1, SH2B3, MAP3K10, PRKCD, HCFC1, GPRIN1, NRP1, REV3L, MR1, ORC6, LRRC8C, RBM47, ATP2B2, AASDHPPT, UBQLN4, BRI3, TRIM28, HLA-DPA1, ZNF382, MLLT6, MVP, IRF5, BRIP1, DHX9, C1R, CASP10, ITGA5, EPM2AIP1, SPPL2B, SHISA7, GABBR1, INPP5D, IRF8, HEXA, KIFC1, RASGRP4, CDC5L, KLF6, TLR5, HPGDS, RAD18, CREBBP, KDM2B, CDC7, KIDINS220, BPTF, ZNF346, ZNF461, ATG4A, NUPR1, DHTKD1, SETD2, COL20A1, HR, GCDH, CD4, HAVCR2, LST1, DDHD1, TICRR, UNC93B1, ARHGAP18, NBPF1, ITGAX, HDAC2, BRSK1, CKB, ADNP2, CCNB1IP1, CD68, FAM117B, ARMCX4, ALOX5AP, RASL10B, LIG1, PPP1R15A, PPP1R3B, TTBK1, TRAPPC3, IFT81, SRSF12, GTSE1, FAM193A, ORAI3, GID8, RBM10, CYP27A1, TRIM9, DAPP1, TLR7, GDPD1, KBTBD6, KLHL6, PARP15, TTC33, DENND1C, CHD9, IRAK4, ADAM22, GALNT5, GINS1, ARHGAP33, HCLS1, ST6GAL1, NOD1, SEMA6A, ZNF202, ZNF24, SPOCD1, MTX3, GSN, VRK1, NCOA5, HNRNPR, TRAIP, ZBTB5, NKTR, BHLHE41, LRRC47, PTOV1, ZNF627, ZNF41, MYO1F, NCOA6, ASAH1, MBD5, HSF2, BTRC, DYRK1A, TADA2A, PTBP2, TMEM26, STAG2, ATCAY, TBXAS1, NLK, ZNF677, FASN, KLHL23, KLF12, VN1R1, SMARCC2, NMI, IFNLR1, TMEM59, HNRNPA3, MTMR9, STAT5A, TNK2, SIRPB2, ZKSCAN2, TLR6, LRRC40, C22orf39, KANSL1, LCORL, ZNF84, PTAFR, VDR, TRIM62, ARMC6, KCND2, MYBL1, SUGP1, TASL, COL8A1, ZNF16, CP, TSEN15, EZH2, DCBLD2, TRAM1, TBKBP1, ZNF251, KLHDC2, FBXO11, UBE2C, NT5DC2, ITGA3, ZNF625, SYTL3, DFFB, IGSF3, SMAP2, BIN2, LETM1, ASTN1, FHOD1, SRPX2, KLHL22, ZNF398, NLGN1, CENPF, SAMD1, KCNQ2, ACSL1, THBD, RGS12, HNRNPA1, SALL3, LMNB2, MTSS2, PLK3, MAN1C1, COQ3, ZNF740, ACACA, CCRL2, FOXK2, CRTC1, BRD1, PCDH7, ADCY7, CD55, HAUS5, SLC17A9, NUSAP1, NLE1, ORMDL2, CSTA, RHOG, TRAF3IP3, TIPE2, RAD17, RAD54L, CLIP3, SPTBN2, DMAC2L, CYBB, HMG20A, CCR5, LGALS3BP, MPDZ, MAGEF1, APOL3, DHX15, CD109, TERF1, CAPZA1, EXOSC2, HEATR6, PPT1, NTRK3, TNRC6B, ELK3, TFCP2, DSC2, ZNF559, TUBA1C, IL18, CEP57, LILRB4, UTP14C, MTOR, SCPEP1, SLC39A8, PILRA, LSAMP, MSN, OLIG1, LYZ, HMGXB4, SLC15A3, ZSCAN2, DEPDC1B, FARP2, ATAT1, DDX17, ZNF721, TMEM178B, CXXC4, M1AP, CS, SEPHS1, EHMT2, SDSL, KIAA1549, BST1, KIF15, BCAP31, MANEAL, NOP10, ACP3, MAML2, NCF4, PEG3, ILF3, RBBP4, ACYP1, H2AJ, FAM114A1, ZNF527, ZNF302, MLKL, HMGB3, PHC1, KLHL17, PFN1, YPEL1, ZNF14, PEMT, BCOR, LMNB1, ZNF180, FANCE, PRMT5, ZMYND8, DUSP8, ARHGAP9, BUB1B, MPPED2, NIPAL2, TAF5, CHST15, RPRD2, SPATS2L, TBC1D1, ERMAP, WIPF1, PCGF2, ELP3, SERPINE1, CYBRD1, IL4R, PLAAT3, FCGRT, DDX49, ECSIT, ZNF30, WAS, DNM1L, SELPLG, KIF3C, GNGT2, MAMLD1, FAM217B, SMARCB1, ANP32A, SERPINB8, ZNF420, ITM2B, ANXA2, USP21, RCCD1, MED13, DIS3L2, SERPING1, DPF1, TUBB, NLGN3, KLHL25, DHFR, SHC1, GIMAP1, MTBP, GTPBP1, HLA-DMA, ASIC4, PHF14, GALM, SYCE2, LCTL, C2, SV2A, KIAA1586, EDEM2, MSL1, TMEM201, PLCB1, LAPTM4B, BACH2, GPLD1, MTMR1, CEP95, ZNF197, FAM78A, SLC35G1, BTBD17, TMC8, TAMM41, DZIP1, SFSWAP, PCDH17, DIP2C, ZNF780B, CDCP1, ETV1, HMGCS1, EID2B, NCAPG, NQO1, AP2B1, LILRA1, CASC3, RDH10, SLITRK1, TTC28, MGAT4A, B3GNT2, BRWD1, CD33, SLC39A14, BRD3, POLE2, TLR1, CD163, LY96, PYHIN1, CCDC150, ITGAM, EMB, YTHDC1, WDFY4, PARP4, CTSD, EME1, HECTD4, PLTP, BHLHE40, IFNGR2, DLGAP1, GRB2, FGD2, CD84, OSTC, FFAR4, PGAP1, SH3BP4, SLC7A8, FCGR1A, ZNF77, GATAD2B, KCTD15, NRP2, ABCG1, ZNF133, SEMA4G, CCDC15, ACSL4, COPZ2, FAM222A, CAV1, KHDRBS1, LCP2, RBM4B, GLA, SERPINB1, THSD7A, MAST1, TNFSF13, IKZF3, FARSB, CEBPB, EFS, SERPINB6, MAF, CSF3R, MSANTD2, ANKRD50, PTPN7, HIP1R, ZNF280C, PRDM1, CSTB, NREP, UHRF1, ZNF496, PRRG4, ATP8B4, CAPG, MYEF2, BACH1, HTATSF1, VPS51, LMO1, ZNF300, RANBP1, C4orf46, NFRKB, FAM131B, MTA3, FOXG1, UBR3, SLC11A1, GLRX, GFPT2, TYROBP, GPR161, FPR1, XPO5, KIF23, ZNF157, ACTB, SAMSN1, IL17RD, TRAP1, FANCC, AXIN2, PLXND1, TMEM255B, KDM1A, LAIR1, GSK3B, HNRNPH3, ZNF462, CFI, SLC46A3, RFC3, FXYD6, GPR84, ZNF678, VARS1, EPB41L5, TMEM86A, ARVCF, SREBF2, KLF15, GIGYF1, PNRC1, MAN1A1, SPC25, DSCC1, LRP5, UBE2F, GRIK2, SYNGR2, SNX9, NINJ1, LILRB1, USP10, RRAS, HK3, ARHGEF7, PHF11, TLR8, CD180, NRF1, JMY, MAPK12, ZNF624, ZNF250, ADCK2, LCK, FAM168B, GRAP2, IKBKE, ABCA1, KCTD12, SMIM17, SIGLEC7, CDCA5, TMEM70, CREBZF, SLC9A9, VAMP8, PPP6R3, H2AZ2, SLC2A3, HPS5, TAF6L, S100A9, POMT2, SECISBP2, APC2, DYRK3, ST14, CD3G, CD300A, P2RX4, PBX1, USP22, RSKR, ZBTB18, GPR34, GNG2, ZBED4, CD40, ETS2, ZNF879, TUBGCP3, GTF3C2, VSIG4, SLA2, RBFOX2, SMPDL3A, PPCS, C1QA, FKTN, ZNF607, TRADD, IL15, ABI3, G2E3, XRCC3, TADA1, LRFN4, HACE1, AGAP1, LSM11, POU6F1, EDC3, NLRP3, SSRP1, JMJD1C, NFAM1, MS4A6A, USP49, A2M, PLA2G15, RBM15B, MKS1, GBGT1, IL10RB, HLA-E, SOX2, ZNF814, GRIA2, SHPRH, YLPM1, PRKDC, MLLT11, PAFAH1B1, C2orf68, GAS6, EXOSC8, DTD1, MANBA, TFEC, CD83, TOP2B, TDRKH, ST8SIA4, AUNIP, LPXN, THBS1, CREB5, ZBED5, ZNF48, FGR, CMTM7, LNP1, CDC25A, RIPK3, IRAG2, RAF1, EBF4, SLC24A3, PHLPP1, RPUSD4, TSN, HPS4, DENND3, CENPO, EFEMP1, FCER1G, WDR62, FBXO32, SMC2, TSEN2, EIF3F, WDR17, MGAT1, MAN2B2, OTUD1, GBP2, SETD5, LRRTM2, NFATC2, GAL3ST4, ZNF91, TMEM52B, ZBTB39, C3, ARHGEF9, PPM1L, PRPF38A, MGST2, CALHM2, LCP1, HLA-DPB1, ZNF875, RAB20, UBAP2, SIGLEC10, FOLR2, PLEKHO2, ARPC2, VNN1, DTL, CDC23, CDAN1, ZNF606, TNKS, CD244, SLX4, MRPS5, CHERP, CASK, BLMH, PRDM11, ZNF419, GRIK3, PSMB10, GAPT, CTSC, ZNF146, UNC13A, S100A11, MPP1, FLVCR2, SNX10, ZFP90, POLE, CRMP1, CADM2, UNC13D, CD44, SOX8, CYTIP, RGS18, PPM1D, PRR4, TM6SF1, NUP35, TOP3A, ZNF227, OLR1, CSRNP3, CREG1, MYOF, FANCI, ZNF22, ADD2, TGOLN2, PTGR3, ZNF34, DSCAML1, ZKSCAN7, CHD2, HFM1, C2CD5, BMP2K, ZMYM4, LRPPRC, TNPO2, SYTL2, PSD4, CELSR3, NDUFS1, EHMT1, ZNF567, CAPZB, VNN2, C1QC, ZMYND11, GNG4, ZNF776, CENPA, CSE1L, PRPSAP2, CD14, CAMSAP2, CDC42BPB, PUM2, TIGD1, MAP2, IGSF6, CDH4, SF3A2, TUBGCP4, ZBTB26, RSBN1L, SERTAD3, PCDHB9, CREBL2, CERS2, HMGN2, RFX3, HNRNPUL1, SUV39H2, SHC3, BMP7, MYBL2, TNRC6C, ZNF644, TMEM150B, SOAT1, GPBAR1, VARS2, SIT1, ZSCAN12, ENTPD1, MARCKSL1, DOK3, ANXA1, PSME1, FAH, ZNF2, STRN4, BRD9, MDC1, XYLT1, ADAM8, PTPN4, RBM4, NELFCD, TUBE1, LYN, ZNF141, ZSCAN16, SOX12, PLCB2, RSF1, PPP2R5E, TMSB10, NCAPG2, CSTF2, VPS4A, PLCG2, PLAAT4, CCDC85C, PDS5B, ZNF529, PNMA1, ARL10, TSC2, C5AR1, RTKN2, CACNG4, TRIM21, ZNF3, TRAK1, FUCA1, LYL1, CLIC2, TMEM150A, OBI1, GPR173, FGL2, DEF6, PTPRZ1, DIRAS2, ZFP1, TAB1, SFXN1, PAFAH1B3, CDKN1B, CNPY3, ANKRD16, SLC37A2, ATP6V1B2, FANCD2, PHF2, ZNF704, SLC6A6, AGA, HCST, ZNF517, KLRB1, ZNF605, GAB1, SP140L, MACROD1, MBOAT2, AHR, ANXA4, DPYSL4, PIK3R5, PTPRA, TARDBP, PARP2, CAMK4, MYH9, TMEM121, ZNF253, FBXO5, RFX7, SCN3A, BTK, HERPUD1, PRPF6, ARHGAP29, ZNF594, PPP2R5D, FBRSL1, KIF14, ASIC1, RPRD1A, MYL12A, CARD16, SLC6A1, LRRC1, UPP1, PLP2, SPAG5, ARL11, CTPS1, UBTF, ZNF667, SNRK, TNRC18, ZNF292, CNOT6, PJA1, ACAP3, SASH3, MSI1, SERTAD1, HDIP1, FERMT3, OST4, S100A10, ZNF267, NTAN1, FN1, KIF3A, PRF1, KIF4A, USP13, CD2AP, SAE1, INCENP, FLRT1, ZNF696, CCR1, NUF2, CCN2, CASKIN1, PNISR, SOX9, KRI1, ZIM2, TIPARP, RASAL3, GLDN, DHX57, PHF6, SEMA6D, PTPRC, MIER3, MGST1, GPR183, RAD51, TNFSF8, HHEX, NONO, SOS1, TLR2, EMP3, CBX2, HNRNPUL2, ZFP2, MAPT, ODC1, SDC2, IL10, LRRFIP1, WIPI1, MYL12B, CSF2RB, VPS37B, OSGEPL1, TGM2, MCM8, SET, RUFY3, ARID1A, ZNF235, CEP192, RBM5, CHAF1A, SDC3, ZNF211, SPPL3, SPSB4, IL1R1, OSCAR, MS4A7, ZFYVE9, DNMT1, STOM, NCBP1, APBA2, QSOX2, NPC2, RRM2B, MYH10, SLC25A15, COG8, ARK2C, DPYD, MVD, ZBTB7B, XPO7, CAMSAP1, ZC3H12D, CHD3, PCBP4, NCAPD3, AOAH, CDC25C, RCOR2, BCAN, TOP2A, NBEA, LGALS1, PROS1, HNRNPL, TYMP, THEMIS2, FGD1, RBM14, SPC24, LOXL3, MARCKS, PRKCE, PDK3, SPIN1, MRC1, BATF, CASP1, CD300LB, ZNF548, IFITM3, ZNF554, UPF3A, HELLS, NECAP2, ZNF471, BCL7A, C5AR2, POLDIP3, DPY19L2, CHTOP, LEPROT, TMEM119, PLD6, SRGN, SARM1, TREML1, OSTF1, ZNF853, FNBP1L, ZNF318, ERCC3, CBX1, ACAT2, MAN2A1, POMT1, LTBP2, FUBP1, CLEC7A, EBI3, LRRC4, ACP2, NFIB, TLR3, MAP3K8, SETD6, AURKB, HSPB1, SLAMF1, TCERG1, SGTA, CPPED1, SMAD5, C1orf54, CLASP2, CACNG7, DPH2, PSIP1, RELB, DNMT3B, TGFB1, WNT3, NXF3, NFIA, NFIX, IGDCC3, GPR137C, HSDL1, DMTF1, CLEC5A, CEP97, KCNK6, TMEM145, HNRNPA2B1, LRP4, FGF20, PHF19, HSPA5, TPP1, VASP, C1S, PLEKHA8, PTK2, TMEM161B, SGMS2, MTMR4, KYNU, GSTA4, CYLD, APBA1, CLIP2, CLEC2B, MCM7, ARID2, IL17RA, GPHN, ZNF793, CARD6, CEACAM4, CHD7, ADPGK, XBP1, DHX35, UNC80, ZC3H4, C3orf70, SCAMP5, SLC2A9, ZMYND15, ZNF75A, ANKRD36, CDKN1A, RASSF5, MIB1, FCHSD2, SKP2, SPECC1, LTBR, ZKSCAN8, PCDHGC4, ALDH3B1, DSEL, GLB1, PCGF3, SQLE, DRAM1, RIN3, FCAR, LYSMD1, IL7R, ZNF569, SLFN5, U2SURP, TTC13, TMEM170B, RBM26, EPC2, ABI2, ARL6IP5, SMYD5, CCDC138, GIMAP4, VANGL2, PDZD4, MKRN2, IDH3B, MAPK8IP3, SLC39A6, ZNF311, MARK3, CSNK1E, ADNP, FCGR2A, NEURL4, SIPA1L3, CEP68, IFITM2, CTSZ, CD93, TRIM38, SLC10A3, PHF21A, KCNK13, OLIG2, ATXN7L2, QSER1, DBN1, DHX33, SRPK1, SMARCA4, SP4, ALOX5, SCLT1, AASS, MNDA, CD48, ATL3, LY86, BRME1, FUBP3, LITAF, PCED1B, BCLAF1, ADAM28, ARPC1B, GDAP1L1, NCF2, NCKAP1L, DMAP1, SPIN3, APBB2, CTPS2, ZFP62, CHST2, BAZ2B, CDC45, DYNLT3, DCX, KAT2A, NIPBL, SMC3, PCIF1, NOVA2, CDC34, YJEFN3, CD74, FTL, ELF4, LAS1L, ARHGAP15, RCSD1, ATAD5, SOBP, PFAS, ZFP82, DOK1, KAT7, ABHD14B, ZNF418, ZNF629, NOVA1, BTBD2, CD63, ZNF219, NCAM1, FOXM1, KIF2C, YEATS2, CHI3L1, PIP4K2B, GSX1, CCDC71L, CYFIP1, PLAU, GGT7, KBTBD7, LRATD2, LAMP2, TMOD2, CTSH, DAB2, MCM10, GPSM3, PURG, ATP7B, GLCCI1, SH3BGRL3, WDR89, TNFRSF10D, SCIN, SLC39A1, ZNF500, ZNF256, SPP1, CEP72, ETHE1, PKM, SETDB1, ZNRF2, TGFBR1, FRRS1, ZWINT, SFPQ, POGZ, UBA2, GREB1, PRPF19, PICALM, LSM14B, ZIK1, APOC1, MFSD1, TM2D2, SF1, RAD52, AMMECR1L, ZBTB10, NCAPH, RCOR3, RMND5A, CYBA, ARHGAP24, TPX2, ZNF445, PIK3CG, NKAIN4, CAT, FURIN, IL12RB1, TAGLN2, RIPPLY2, CCDC28A, ADPRH, TMEM37, TIA1, ICAM1, RNF181, DGKB, ARHGAP32, CXCR4, GPATCH1, PDIK1L, CSF1R, CASP7, ELAVL3, CKAP2L, ITGAL, IER3, KIF1B, TEC, ZNF829, FOSL2, PIAS4, CAND2, ZYG11B, CDCA7, JRK, SALL2, PODXL2, IGSF11, NEU4, ENG, MICA, SUGP2, ZSCAN23, RXRB, NTHL1, ZNF549, ANXA11, MYT1, PLEK2, CD300C, ZNF521, LAP3, CD226, IL13RA1, SLC2A5, ZNF43, EPM2A, DHPS, VEZF1, ADRB2, ANKRD13B, PARVG, TRPV2, NELFB, DCAF7, CUEDC1, UBXN7, DPP6, CYTH4, ZNF785, PID1, PPARG, PRR13, SUPT20H, ACSS1, TSHZ1, GPC2, DIPK1C, PANK3, DLEU7, ZBTB49, LHFPL4, PYGO1, CEACAM21, VPS72, HNRNPM, TRPM2, ENDOV, RNF135, CASP4, COPS7B, KDM4D, BEND3, NOL4, ZEB1, ARID5A, SMARCAD1, NOTCH1, SATB1, RABGAP1, ARHGAP25, ESPL1, LPAR6, GRIA3, APBB1IP, CATSPER1, MATR3, PTPN6, TNFRSF10A, BRD8, MPZL3, RILP, TMEM109, PDP2, TRIB1, GIT1, ZNF566, PTPN2, GPATCH8, PTPN22, USP1, BSN, CAST, IRF1, USP19, SEZ6L, MYO1G, STAT6, GPR132, IL6R, CEBPA, BLVRB, SYT11, S100A6, DENND2D, PLBD1, DSCAM, CD58, STX3, CORO1A, SNRPD3, LIPA, MSL2, GPR82, ARHGDIB, ELAVL1, IBSP, CTBS, ZNF184, BOP1, DHX30, ZMYM3, ZSCAN31, GUF1, VENTX, ZDHHC12, FILIP1L, LIMS1, POLR1A, CRKL, NFE2L2, ECT2, TPM3, C1orf162, MAFB, TSC1, ACAD8, BUD13, CSPG5, ZNF501, B4GALT1, GIMAP2, TCF7L2, TRO, TMBIM1, MYO7A, LGALSL, PRPF3, MTNAP1, TCN2, CKAP5, NSUN6, CSNK2A1, TRIM33, SLC29A3, TRIB2, SDCBP, APOBEC3G, CPD, ARNT2, FNDC3B, ZNF254, ABAT, GM2A, SOX5, VWA5A, PLK1, COPG2, NFKB2, GSTO1, SIGLEC8, ALG2, SUZ12, COLEC12, ADIPOR1, FAM168A, NLGN2, RAC3, IRGQ, MOAP1, RNF38, EXO1, RENBP, GAA, ATP6V0E1, CRB1, DVL2, NF1, ZCCHC3, ELAVL4, LPAR5, HSPA6, SCAI, TMEM97, KCNE3, MED1, CLCF1, RAB27A, CLPX, RFTN2, MSR1, ANKRD23, KDM5B, ARPC4, VAMP5, PPP2R3B, DUSP26, MAGT1, COIL, NKIRAS2, LRP6, IP6K1, PRIM1, DIRAS1, WASF3, DACT3, HMOX1, MAPKAPK3, ANKRD22, CD7, LY75, PSPC1, IL16, DCHS1, ZNF519, CST7, ZNF260, SLC22A17, FEN1, CADM4, PDCD1LG2, RHOA, C5orf34, NFKB1, CLEC12A, GDI1, TOPBP1, USP28, SYK, SMARCD1, LGMN, CTDSPL2, TMEM132B, CLDN23, POU3F3, ASCL1, FCGBP, TARBP1, PRSS23, CEBPD, PLEK, STING1, HCN3, PPP1R18, TRIP13, SRGAP3, ANG, ALDH5A1, CYSTM1, SPEN, HIRA, MYO10, CD300LF, TCF12, CXCR6, CCND2, ARHGAP35, CPSF7, ZNF512, ZNF138, USP3, COQ10B, RBM12B, VAV1, WDR18, ASAH2B, GIMAP8, PIK3AP1, TMEM106A, CHTF18, ATG7, KIF2A, DUSP3, IFI16, PYCR1, PROSER1, ZNF10, ZSCAN21, TLK2, SUMF1, PCMTD2, TNFSF13B, KIF21A, RPS6KA1, LGALS9, SCG3, PLAUR, TPK1, MKNK1, JAK3, CIITA, MILR1, ANO8, BRD7, WDR6, APOBR, DBF4B, POU2F2, HNRNPU, HFE, PRPF39, CTTNBP2, ZDHHC22, DUSP23, APC, ZNF93, HPS1, CDK5R1, YIPF1, ZNF100, CCDC88B, ABCC3, C3AR1, ADAP2, ZBTB12, CASP5, LRP3, SOX11, CTSS, DUS3L, SLCO2B1, TAOK3, GPBP1, RPAIN, PLB1, ACTR5, SPN, C16orf54, DUSP1, PARP1, HAUS8, ZNF304, PRKCH, HSD3B7, MEX3B, TERF2, CAP1, HIC2, SS18L1, CD69, CKAP2, MAZ, PTPRS, C18orf54, VMP1, CARD11, SPDL1, DDX51, CTSB, LIG3, HLA-DRA, ZNF195, LARS1, MOB3C, L2HGDH, RBKS, CDKN2C, GPR65, TMEM198, SNX27, GTF3C5, KIF18B, PIK3R6, STEAP3, SLAMF6, ITGB2, XPO1, GSTK1, DOT1L, NKAIN1, MMP19, SP140, OSBPL7, AFG2A, ING5, RSBN1, ATP9A, SIPA1, EIF4ENIF1, ZNF620, PCDHGC3, ZNF326, SLC7A7, TUBB2B, IQGAP1, OSMR, SAPCD2, CLIC1, TRIM37
